Paper: PMC10844947
Source: Rummagene, which extracts columns of genes from supplementary tables. Genes are given as human symbols even where the study used another organism, and not in the table's order.

Column: DataSheet1.docx-0-Set
Genes (15): PSMD1, RPS13, RPS15, RPS16, RPS17, RPS18, RPS19, RPS20, RPS21, RPS23, RPS24, RPS25, RPS26, RPS27, RPS5
